Gene lists read by software from the paper's tables and supplementary files (Rummagene). Names were converted to human gene symbols, whatever the organism studied; row order is not kept.

Genes (2045): CLU, IDE, CABIN1, GNAI3, HPN, COL2A1, TMEM26, CCND3, MAP1A, RABEP1, PADI1, PEX11A, SEMA5B, KIAA1549L, ZNF423, TUB, PLOD3, ITPK1, DNAJC10, DNASE1, TMEM168, ITPR2, ADA, AJM1, LAG3, HSPB2, RAI1, SLC46A2, UCK2, MIER3, TRIOBP, OSGIN1, FAM131C, SDK1, ENO2, MXD1, ZNF34, SOWAHD, BTBD10, TM2D3, TLK2, CD22, HOXA3, PHC1, PIM1, TAP1, ASCL2, ARLN, PLAGL1, ENTPD7, NOL10, NUCB1, MT-ND1, PLEKHH3, DYNC1LI1, TOR3A, DNAJB1, CAPRIN2, UNC5CL, MAPK6, RET, DSC2, SLC6A15, TGS1, RAB37, GPR179, GDF15, PSMC1, SUPV3L1, PDGFRL, USP38, SH3RF2, SLC7A11, STAT2, ABCC4, PLEKHS1, LZTFL1, ACTRT3, MAPRE2, PCDHGA11, MRTFA, RPL7, TVP23C, CA4, ACTR1B, SLC6A3, RNF216, POU2F3, SLC48A1, CHTOP, ACKR3, PPIL4, TCP11L2, IDS, ENC1, COXFA4L2, GPR157, FLRT3, FAM167B, GLA, H2BC15, PCID2, UPP1, EIPR1, MAB21L3, ADA2, HSP90AB1, ARFGEF1, RMDN2, NAGLU, NNAT, ASTL, BCKDK, NPC1L1, CENATAC, EDNRA, EXOC3L1, TMEM107, ID3, PAM, RANBP6, ARID5A, AMPD3, SLC35D1, TRNP1, LMNA, ADM, FOXN3, NSUN3, PKM, ZNF84, RNF183, MAK16, MAP3K12, ISM2, C2orf81, IL2RB, LPGAT1, ADAMTS15, FUT3, SCAPER, ILF2, HNRNPA2B1, SLC27A4, RAPGEF4, DCTN4, ARID5B, ORAI3, HOXA4, CHST11, HLA-B, PLK3, SUMF1, TNFRSF12A, SLC1A4, PLIN1, B4GALNT1, S1PR3, ANKAR, AHNAK2, PRDM10, BCAS1, PHLPP2, KDM4C, AGAP1, ALDH3B1, NFATC1, CANX, ACOXL, ANXA7, TANGO6, CYP26A1, APCDD1, MARK1, SNAPC3, ACSL3, WARS1, TSPO, TMED2, DQX1, SLC47A1, BMP8A, MPZL2, PGRMC2, MAP4K1, PDK1, ARHGAP4, NFKB2, FOSL1, ZDHHC18, ACBD3, KLHL31, ICAM4, CITED2, KDM3A, VIM, LGALS1, NUCLEOLIN, RAB18, TOE1, THAP8, MAFF, AK4, HSPBAP1, MT-ATP8, RTL8C, SEC31A, KCTD12, SLC44A5, TMPRSS9, DGKE, SERPINA12, KLHL20, VTCN1, OSCAR, TNFAIP8, RNF208, PLCXD1, THEM5, RCAN1, S100A14, ABHD5, KLF10, SPANXA2, CLK1, HEATR5A, PITHD1, JAM2, PLEK2, TMEM145, KLC1, CCDC69, EIF4EBP1, RGS20, ABHD3, CARNS1, PAPOLA, KLHL25, NEK10, TNFSF14, TUBGCP6, STRIP2, TYW3, CDC123, TMEM97, GPR39, FBN2, PLEKHA2, ACOT7, RPRM, ROBO1, EDARADD, NEK4, DNAJB4, BIRC3, SLC35F2, ZDHHC14, PXDN, CTSL, SFTPD, PGD, TMEM8B, ODAD1, VPS37D, ATP10D, SRPX2, SRPX, PGBD5, RFK, CDKN2A, CRB2, KRT7, TCAF2, EVPLL, FGFR3, FCN3, TNIP3, RNF103, SFMBT2, HYPK, NPL, DNAJC3, NTF4, RXRA, ADI1, FAM169A, MYOM1, SYTL3, CROCC, CCN5, TFPI, TMEM87A, RRAD, C22orf23, TNNT1, HSD17B7, TTYH2, CRY1, PNMA2, RAB10, SLC33A2, LAMB3, ROPN1L, PPP1R35, IL17C, KANK1, MTMR11, SLC45A1, CSGALNACT2, KIF21A, CHUK, ZC3HAV1L, NAA30, INHA, TCEA3, NOP2, ABHD4, TPO, CDC42EP3, RHCE, SET, ETFDH, DTX2, GPRC5A, CEACAM5, SNTA1, AMIGO2, APOLD1, DDTL, H1-0, UBE2F, MTMR12, AKR7A3, BPNT2, PSMD11, MACF1, TMED10, OSBPL1A, MATCAP2, PTPRD, APBA3, CDC25A, GPR37, LTBP1, PSMB9, TRA2B, MSX1, TTL, C11orf96, TMEM45B, RUNX1, F11R, SRPK2, OSBPL6, TJP3, AGGF1, TM9SF3, DRD4, ZC4H2, DNAJC7, DPP4, METTL16, ZNF581, BEND5, MDGA2, FHIP1A, JAKMIP3, NUP153, KRT4, GYG1, DACT1, STAT6, KCNJ8, ABCA4, UBC, NUDC, EIF1AD, EFNA4, GAP43, TRIB3, C20orf96, LZTS3, ASPH, WDR26, SLCO2B1, ALDOC, FAM117A, ITGA2B, MAP2K2, ZPR1, APLP1, SARAF, ATP1B1, FAM13A, IGFBP5, ZRANB2, PHF8, GALNT10, SEMA3C, ODC1, GREB1, SCNN1B, NAGS, ZNF569, CLK4, PNPT1, GALNT18, GRIN3B, PHKG2, AMFR, SYDE1, VPS41, ATP1A3, NT5E, ACAP3, COL4A4, CSF1, SNTB1, CRYAB, SPRR1B, C1R, RELT, MPV17L2, GFM1, KDM5B, FGF11, NUP43, SMAD9, MEFV, CEP85, PCDHGA5, FMNL2, CCL28, FECH, GPBP1, RNF6, EID3, NECTIN4, RUSC2, NR4A2, PADI2, PREPL, ZIC5, MOV10, CCN2, CORO1A, DOCK10, ITCH, METAP2, IFNAR2, HCFC1R1, DCAF4L1, RNF223, CSRP2, DCLRE1B, ANKRD37, SERPINB9, KPNA1, DNAJA4, APP, HLA-A, PFKFB4, PCED1B, S100P, RRP9, STAU2, DIO3, ARL8B, SULT1A1, TMEM94, DHRS13, ZZZ3, KTN1, TBX3, CREB5, USPL1, TUBA4A, OSBPL11, TRIM4, ABRAXAS2, CMTM7, ZNF292, SLC35E3, VEGFA, VWA7, UBE2K, CCDC17, ASPRV1, RRP12, USP46, FXR2, GALNT1, TLE6, ASRGL1, PKN3, PNMA8A, KCNK5, CRIP1, HYOU1, SERHL2, CNDP2, EFHD1, CHRNB4, ZMPSTE24, MXI1, CD109, ZNF449, FRS3, GPATCH2L, PPP1R3G, SORL1, TSC22D2, VIPAS39, SHC1, FJX1, ENGASE, RBM47, FAM219A, PGAM5, AHSA1, GNG12, YWHAB, LRP8, LARP4, PPM1B, PIK3IP1, CCDC86, CXXC4, AGFG1, SFXN3, RXYLT1, CRYM, BCAP31, LAMC1, MAP2, RBPJ, LINGO3, ISM1, METTL26, LSG1, RNF122, KIF26B, MMRN2, DNAJA1, PRKCE, HSPB1, PLCH2, DEGS2, SSR1, PDGFA, NTSR1, CXCR4, SLC30A6, PFKP, WNT10B, PLAUR, WFDC2, INPP5J, EFEMP1, ATMIN, GNB1, CEBPG, IER5, GPR146, PPT1, ST8SIA6, MYO7A, RLF, LTV1, TMEM209, ACER2, SERPINF2, SYNJ2, FBXO47, AKR1C2, ACE2, CSTPP1, MYO15A, TCP1, SLC11A1, TNNI2, ZFTRAF1, KIF14, C2orf66, CBS, KIAA1217, CSDE1, HLA-DRB1, CALCOCO1, WHRN, AHCYL1, MT1X, LTBP2, ANKZF1, PRRG4, SPRY4, HSPA5, CDCA4, HERC3, EGLN1, DGKG, QPCTL, ECE1, TFE3, SEPTIN4, PNPLA8, USP10, BMP6, NOP58, ARMCX4, SCD, ETF1, SGK1, LTBP4, CLIP1, POGLUT2, VWF, HHIPL2, BTN2A2, RAB26, WWP2, BAG2, RIN2, PDE10A, PTGS1, ERO1A, RORA, TXNRD1, NIM1K, ARSB, ACSL1, JUND, PLCD1, PCDH9, CECR2, M6PR, FBXO28, POLR3GL, FBXW10, NBPF10, NRP2, LINGO1, ZNF436, DNAJB6, MORC4, KIF20A, KEAP1, RPL7L1, SH2D4B, CCT6B, RFLNB, KIFC2, SPG7, CFAP97, RMC1, CES3, NUMB, PLIN2, TPP1, LMTK1, NSUN2, CAVIN3, CLMN, AHDC1, C2CD3, HBS1L, WDR62, CLDN14, SETD2, PPP2R5B, RIN1, ZNF697, STIMATE-MUSTN1, EGLN3, EIF4G2, LGALS4, ZNF337, DDR1, B3GALNT2, HK2, MANBA, STRN3, EEF1AKMT3, NME3, TMED7, PPP1R3E, CD164L2, KRT17, IPO13, DDX41, ARHGEF37, NCOA7, HIPK1, MCUR1, BACH1, NDOR1, ANO6, TPT1, SPR, ARK2C, TYW5, SLC6A19, INHBA, FKBP14, RBPMS, LDHA, PDZD7, SLC25A32, LPCAT4, KRT16, TMEM74B, BLNK, TPM2, S100A4, PCDHB12, FAM222A, ZNF160, CUL1, RRS1, KCTD6, SLC38A6, RECQL4, LMNTD2, NUDT13, ADAMTS9, MTAP, TYMP, NUFIP2, RANGAP1, MAPRE1, TAF4B, NECAB2, CCT5, SLC38A12, RBM45, MATCAP1, BRWD3, XDH, OTUD1, MIF, WASHC2C, YARS1, SGPP2, LEF1, EHD2, ARID3A, LNPK, CTDSP1, SLC3A2, FBXO30, SAMHD1, ZNF197, BCKDHA, DOCK4, DAGLA, GLRX, SCNN1G, FST, NKRF, RARS1, TMEM229B, H2AX, AP3S2, SLC12A8, DDT, RBM43, ARMC5, AP4B1, ZNF654, OXCT2, PDIA3, RCBTB1, FAM47E, AMDHD2, GLYCTK, GPR132, ZNF532, SPTAN1, LRP12, RBM19, TIMM17A, VWCE, PCSK4, CFLAR, EDEM3, RAB5C, STT3B, TPD52L2, CTPS1, EDN2, PRPF40A, ETV5, SLC4A8, EPHA6, BLTP3B, C2orf72, TNIP1, TBC1D9, PCSK1N, CACYBP, DPYSL2, ABHD6, FNDC3A, RIMKLA, SLC41A2, NPTX1, CLGN, NEDD4L, SYT8, DESI2, CALHM6, ZNF404, LBH, IDH3A, TMBIM1, SLU7, TRMT112, KIT, MYC, PPP4R3B, TMPRSS13, IP6K2, DRAM2, FBXL6, NDUFAF4, ST13, PCDHB5, THEMIS2, ZBTB20, PDLIM5, PROCA1, TYK2, ANKRD11, PTPN22, NXPE3, SPNS2, ARCN1, BRAP, SPRY1, PTPRH, ELOVL5, PITPNB, SPCS2, BOC, RAB11FIP5, RIPOR3, TFR2, CHN2, TMEM156, TMT1B, KIAA0232, SERINC3, DUSP1, SLC2A12, SUCO, FERMT2, SEL1L3, PCDHGA3, PIP5KL1, EMP3, TAF5, VAMP7, LRIF1, SOAT1, NBN, TMTC1, IMMP2L, CCT4, RNASE4, CELSR1, TCF25, CYP2S1, HSPA4L, ELOVL2, TMEM80, ARPC2, TOR1B, HTATIP2, NARF, UBB, PAQR5, SIPA1L3, FOXO1, SUGT1, BHLHE40, JAG2, CLIC4, NALF2, EBF2, FGF18, ATF3, RNF39, KCTD11, ITGA5, GFPT2, PIR, GPR4, HSPA4, PPARGC1B, SERP1, KCTD20, RPS6KC1, TFRC, CA9, EVA1B, F2RL2, HSPA8, TNS2, IFRD1, FOXN1, MST1, PPM1N, PRKG2, RHPN1, VDAC1, DUSP19, TMEM161A, RIOK3, NPAS1, DHX40, RPAP3, UNKL, MXRA7, VEGFB, CBR1, PIAS2, IL33R, WDR77, HMGCL, RGS16, TM4SF19, SLC4A10, COPS5, BAG3, GABPB1, H1-10, WDR90, PPP1R14C, RWDD2B, BNIP3L, CIART, MIX23, TMEM139, MNMIP1, LRRFIP2, GAD1, STYK1, LRRC3, FKBP5, RAB21, ANXA5, PITX1, CALD1, RNF8, NEXMIF, COMTD1, TMEM33, GYS1, DDX21, CLIP3, RGS2, CACNA1B, TMEM39A, TBK1, AXL, ADORA2B, PDK3, JUN, MB, LRRC4B, TNFSF10, DGAT2, SYNGR3, PRSS55, RAB3A, SLFNL1, CSF1R, DCPH1, DUSP15, GALNT16, EPHX1, PPME1, C8orf58, FBXO44, STX3, MFAP3, IER3, UBE2I, RFFL, ACAP2, PPP1R16A, LRP2BP, PRCC, C1orf54, GRIN2D, SLC27A1, HKDC1, ZNF473, GPR65, PGAM4, DBP, SGSM2, SPATA21, CERS4, RHCG, BMF, CHORDC1, HNRNPUL1, TRPT1, MFSD12, P2RY11, TSPYL2, FAM47E-STBD1, LPCAT2, RBBP5, DOK7, DHRS2, PSORS1C2, ZNF148, BRF2, AFG3L2, NAA50, PGM1, SERPINA9, KANK3, PAFAH1B2, CSNK2A2, CCDC59, SECISBP2, ITGAL, NBPF1, MTIF2, SHOC1, CKB, TBC1D8B, SPTBN4, SPP1, PGF, HEATR1, ZNF608, ITGAE, CCR1, ATG9B, ABHD11, CDIP1, ENTR1, PCDHGA6, CBFB, SLC16A1, STPG3, ZNF250, TNFRSF8, TK1, CREG2, KIAA1191, RNF10, TARS1, BTN3A1, ANGPTL4, NR0B1, HOXB7, SLC35F6, SSB, EFCC1, HOXA13, OTULIN, CCNO, ATP2C1, LYPD1, PAG1, PLXNB3, NQO1, CCL20, LRP1, MCEE, TBL1X, HAGHL, RRAGD, RYBP, ZNF189, CSNK1A1, AIDA, CFAP184, TOR1AIP2, KIF12, HNMT, SLC30A5, LMO7, NOG, ULBP1, TRIB2, ALOXE3, NCAPH2, EIF2A, FAT4, PAQR4, CLTB, GPR3, NKX3-1, IKBIP, PPP1R3C, NOLC1, KIF2A, TRAF1, CCNG2, CASTOR2, MAPT, HMGCLL1, FKBP4, ADAM12, NBEAL2, PDZD2, CDK18, CYP1B1, H4C15, ATL1, CYP4F22, SRP72, SLC2A1, COA7, MECOM, LYAR, EIF5, UTP20, SLC1A5, ERO1B, LPAR5, NPR3, TMSB10, TEX30, PHLDB2, SCARB1, CACNA1G, TAFA5, GPN1, PRDX1, SIM2, SRP54, GPATCH3, NEURL1B, ZNF613, SLC26A4, MMEL1, GML, KBTBD8, CCT6A, FCMR, NLN, RASSF7, PRKAA2, CALML3, AIFM2, CFAP251, SS18L1, DDIT4, NTRK2, ALDH1L2, SPSB3, PRSS53, CADM1, LIMCH1, FANCE, BPNT1, MRPS30, CYBC1, NFIL3, PGP, PLA2G4D, RNF144A, GGNBP2, TLR1, SEC23B, SH3GL3, PSMD12, DEDD2, PTAFR, ATXN10, DAPK2, ZMYND8, CORO2B, AKR1C3, SAMD8, PCDHB7, AMZ1, STARD7, SLC2A14, NYNRIN, SHC2, BRSK1, CDC42BPA, LOXL1, LAMA4, ANXA11, CNNM1, PPP2CB, NUDT18, REEP3, FBXL14, SEMA3B, SDE2, CASP10, HSPA13, EGFR, ACVR1B, BAG1, PLAT, GTF3C3, NCOA3, DIO2, XPOT, ZDBF2, GTF2E2, USB1, CCDC47, PRELID2, REPS1, HSP90B1, HRH1, COL1A1, BCL2L15, SRMS, ELF3, BAIAP2, ZNF541, GRK3, NOD2, SLC7A5, PRKAG2, DIPK2A, SLTM, DNAH11, MARS2, LSM10, JPH2, SRD5A3, MICU2, ARL9, ATOSB, CXCL8, NRCAM, SACK1A, BCL2L13, S100A6, MPND, ATG7, ITIH6, PLA2G6, UPK1A, TMEM95, BOP1, HBEGF, KLF6, SACM1L, NFATC4, CELF5, HSPD1, NOXA1, SOX9, RPS27, LOXL2, GABBR2, HPD, NATD1, NDUFB4, DESI1, KLRK1, INTS2, QSOX1, PLA2G4F, SCARB2, ZNF678, ITGA10, C17orf107, HSPA1L, LRRC4, PDE4DIP, PTPRN2, MT-ND2, FOSB, ANK1, CCDC183, LIX1L, NFYC, HEATR5B, PPP1R15A, ASAP2, TMUB2, DIRAS2, MAP7D2, JAKMIP1, MSANTD3, JMJD6, EMILIN3, CRYBG2, PACC1, DLL1, RIMOC1, CATSPER1, PDGFC, FAM114A1, ZEB1, NR5A2, DSP, PCP4L1, GPR155, ERP44, MALL, ARHGDIB, ANGPTL6, RAB14, COL28A1, TLCD3A, SMG8, ARMH1, SH3BGRL3, INSIG2, OXCT1, SRPK3, PLOD2, GCLM, TMEM123, DARS1, NIPA2, LYRM9, MT-CO3, PRKAR1A, TRIM16, ATP8A2, AMPH, NT5C, PELO, MUC1, GFPT1, ERRFI1, CSNK1G3, LIFR, GPATCH4, PCDH19, MANF, LY6D, FBN3, CARS1, MPI, RAPGEF3, MS4A6A, NOL3, SP140, CGAS, SLC6A6, NDUFAF6, SERPINA4, SPSB4, ACSBG1, GPER1, SYT2, MORF4L1, TMEM143, BCAN, CCN1, RHBDD1, LENEP, ABCD3, CMPK1, DNAJB9, RASSF9, LRRC23, RCN1, TWSG1, EIF3D, PRDX6, ABCB1, PIDD1, DOCK11, NUDT9, STIMATE, ROBO3, C4orf36, CNN2, SLC25A33, MRPL18, KIF3B, RRAS2, STC2, CDKN2C, GLUL, CCT7, ENTREP3, ACAP1, RHOT2, PGK1, LRRC75B, IRS2, ZNF81, SKIC2, NCKAP1, MFSD2A, AZIN1, RUNDC3B, RSRC2, CPEB4, RPS17, SLC2A3, PARVB, ZC3HAV1, CD8A, HOXA6, AKAP12, CHP1, SSTR5, SAMD4A, KRT15, TNFRSF1A, MAMDC4, IFI27L1, SERINC4, HACL2, AKR1B10, FANK1, TOP3B, EN2, FXYD6, TONSL, CACNA1A, PEA15, DOCK8, IL17RE, DGKD, VANGL2, RORC, VEZT, PDZK1, RAB5IF, HSPB8, HDAC6, NOP16, AXIN2, RPP40, SFMBT1, AHNAK, GPR173, ALDH2, STC1, RIMBP3, CD68, AGO4, CTNNBIP1, GPAT3, PGGT1B, TET1, SLC35E2B, HNRNPAB, SPATS2, FTL, FBXL8, PLEKHA4, ENO1, ALOX12B, MTHFD2, IL7R, SOX13, GNPDA1, AFTPH, LONRF3, NYAP1, GPR19, SAPCD2, GCLC, ZNF395, CEP20, FUBP3, RBM27, ZNF227, CDKN1B, FBLN7, HLA-C, ZNF345, FOXI1, PHAX, TGFBI, HFE, AIRIM, ABCD1, SLC25A45, KLHL17, YIPF6, DPYSL4, IQGAP3, COL13A1, FXR1, CD44, ZNF285, DNAJC24, TIGAR, ESF1, DUSP2, TMOD3, CDC20, PCOLCE2, SHISA7, RFNG, MUC20, SCCPDH, EIF2B5, C17orf67, IL27RA, BTG1, EEF2K, PRX, CLCC1, UCN, TENT5A, EIF3J, SLC43A2, DEPP1, TEX19, HOXB6, SNCG, FAM91A1, CALU, MON1A, YPEL1, CFAP20DC, PLD1, TRIML2, RHD, DNAJC18, ABCF2, E2F6, DUSP10, ZNF511, AKAP5, URB2, DNAJB2, ITPR1, SIVA1, PSME1, BIRC7, CCDC121, RIT1, CBY1, PAX5, SAT1, KHDRBS3, TIPARP, QPCT, TMED5, SLC26A2, BRD7, PIK3R3, LDAH, EIF2B3, CLINT1, SLC60A1, PFKFB3, STARD4, PHF21A, ZBTB41, FUT7, TSHZ2, TUBB1, PEX19, VLDLR, DENR, PCDH7, H4C14, SLC35F3, EPHA2, SRXN1, SPATA12, SPTY2D1, RASD2, TMEM45A, SLC9A3, MYO15B, KANK4, CPE, CRYBA4, PRKCG, DKC1, TUBA1A, SEMA4C, DSCAM, PDE5A, SEMA4G, N4BP2L2, CUL2, ABTB2, PRKCSH, PTPA, RGS12, ABHD16B, HERC5, PBXIP1, ISY1, ATP6V0A2, SLC28A1, MMP16, NOCT, AGTRAP, PTDSS1, TRIB1, CR1L, DISC1, CLIC2, UBQLN1, ACSS1, INSYN2A, POFUT4, MITF, CEP290, FGD5, NOAZFP, NAA16, ANXA1, SDF2L1, SPAG1, KLHL27, GCH1, EPHA3, ANKRD42, RGS22, VAX2, BCO2, FRY, MAST1, KIF5B, PRSS22, FYN, RAB1A, CDCA7L, VPS54, STIP1, TCEAL9, TRIM46, ATP8B1, SENP2, SRGAP3, PYGL, PPFIA4, GRAMD1C, ALDOA, LMAN1, CHAC2, OBSCN, HSP90AA1, MROH9, ASNS, MICAL2, ABCA7, NECAB3, ADGRB1, SLC16A7, POLRMT, MEF2A, HES6, ATP11B, PPP2CA, TOMM34, DPYSL3, ERI1, GPI, SCLY, SMARCC1, NRG1, ARRDC3, MYEOV, CSGALNACT1, TMBIM6, BDKRB1, CHTF18, GTF2IRD2B, PTGS2, DUSP5, NKIRAS2, RPL22L1, GOLGA6L4, POLD4, CCDC88B, TBC1D3, LRP4, NCKIPSD, VKORC1, BRINP2, DTX1, LGR6, ELF5, PCP2, LRRC45, CHRNA5, CLSPN, OLFML2A, TSPYL4, ATP6V0B, CCDC80, ZNF385B, SEMA4B, HSPH1, RB1CC1, KCNQ2, SPOCK1, IL6R, PIGQ, GABARAPL1, BDH2, FEM1C, HSPA6, SPHK2, SNAP23, PRSS27, PEAR1, VPS35, CUL3, TTC17, TRIM44, FTH1, PPP3R1, ANXA8L1, PCDHB3, SAPCD1, CPS1, PRR29, KDM4B, OPA1, PEAK3, RNF11, RCN3, ZNF426, GPHRA, SRM, BCL11B, BMPER, SPX, MGST1, PTPRN, ACER3, SEH1L, ZNF30, HIBCH, FAM117B, CEP250, KCNN1, MTPN, EPDR1, WDR54, FOS, NUCB2, ZNF185, FAM162A, LRRC15, WDR38, LIG1, DNAJB11, TUBB3, BCL10, MERTK, GSR, CMAS, DPCD, PRKCI, EARS2, PDE4C, IL1RAP, MLH3, ARTN, RTN4, FAM216A, FZD8, NDRG1, CES2, PIGL, COL17A1, SCFD1, GNA15, SMOC1, HDAC9, UTP15, MRNIP, MROH6, GAPDH, DOK3, SRPRB, LAMB2, GNA13, FLT4, ADCK1, SERPINE2, INHBE, HOXB9, EFHD2, SLC2A8, RND3, ATOH8, TSR1, YME1L1, IQCN, HILPDA, RANBP9, MAFG, PGAM2, SGTB, ELOVL4, HYCC1, TNIK, MORF4L2, ZFAND2A, RPS6KB1, G6PD, SWT1, SH2B2, IL1R1, TMPRSS11E, FAF2, KCMF1, RNF43, TLCD3B, LDHD, TM9SF2, ADPRH, DHRS3, CYP4B1, SACS, SLC29A4, TXNIP, RTN4IP1, C1RL, CAV1, DNTTIP2, TUBD1, PDLIM2, ANXA6, WWP1, GOLGA4, LARGE2, YES1, GJA3, ADGRF4, NQO2, PRPF18, MID1, PDZD4, BCL2L1, IGFBP3, NRP1, MAN1A2, NFE2L2, CCAR2, EFEMP2, PTMS, GBE1, SDCBP, PPP2R2A, SEC14L5, ISG20, SLC39A14, ADGRE2, GBX2, IQSEC1, CLIP4, NXT2, CORO1C, VEGFC, DDB2, ACACB, CYP1A1, ANG, ARL5A, EIF2S2, MAOB, TPK1, KCNIP2, SUSD3, OBSL1, PDE8B, MALRD1, RHEBL1, TH, PPP1R27, PER1, P4HA2, CDK10, SESTD1, LRATD1, STK40, OGDHL, LPIN3, CTH, DYRK3, SLC39A6, SLC5A3, IGFBP6, SPAG4, MAP3K8, C1orf116, TRIM54, CDNF, USH2A, ADORA1, DDX20, GJC2, WSB1, PROS1, TRIM9, P3H3, CTNNA2, BNIP3, MBOAT7, SCN5A, RALY, SLC5A6, DYRK4, METTL27, TMTC2, EFNA3, SPART, EPB41L4B, SLC25A35, COL4A3, H2AC6, NUDT4, TMEM102, STRA6, CFAP96, LRRC59, ASF1A, AFF2, FCRLB, CASP14, SERPINH1, CTNNBL1, ME1, FAM110C, IKBKG, EXOSC3, RBM24, CHST3, HMG20B, MOCOS, IL1RN, SCFD2, CHIC2, SNW1, ACTR3, LOX, CTF1, YEATS2, ZNF44, CAVIN1, SLC2A6, VDAC2, HOXA1, ENOX2, MSN, ZNG1B, SYT17, CCSAP, ANKRD9, MTDH, GHITM, USO1, S100A13, NUAK2, TICAM2, UGDH, SERPINE1, RAB20, ARRDC4, NGF, DOLK, BBX, SORBS3, PTPRE, KLF9, SQSTM1, NARS1, NXPH4, PIP5K1A, ZBTB25, PLAA, PCOLCE, ZNF747, WDR43, HSPA1A, SBK2, SAP30, HSPA9, MEX3D, PGAM1, HCN2, HMOX1, AKR1C1, TPI1, HOXC6, HEY1, FOSL2, OOEP, FEZ2, ARHGAP30, SAMTOR, FYTTD1, P4HA1, KLLN, HSF4, ADCY5, APAF1, MYO16, RAP2B, PCDHGA12, MTFP1, DPP7, GOLM2, TULP2, PTP4A2, ESRRG, CRELD2, RAB19, KLF7, CADPS2, AVEN, SUZ12, SEC14L2, PTGES3, OVOL2, CTBS, PIWIL2, NREP, STK24, KPNA4, CDC40, PCDHGA10, SGSM3, FABP6, PARP12, SEMA6C, BCL6, TRIM29, NGEF, CNFN, SH3BP2, PNRC1, PDGFB, ZCCHC24, PLXNC1, BTN3A2, MFAP3L, TALDO1
Column: tx2c00131_si_004.xlsx-Fig_5B_data-Unnamed_6
Caption: tx2c00131_si_004.xlsx

Genes (223): DNAJA1, ME1, GCLM, MAPRE1, SLC16A1, ETF1, VAMP7, AK4, NUMB, LMAN1, CUL2, CBFB, SCCPDH, RTN4, KPNA1, TMED2, PPIL4, PSMC1, MAP1A, UGDH, MRPS30, G6PD, TMED5, CCT5, OSBPL11, KIF2A, RBM27, STAU2, PSMD11, PIP5K1A, VPS35, DNAJC7, CADM1, SEH1L, SUPV3L1, STK24, YWHAB, HSPA4, SRP72, EIF4G2, SRXN1, PIR, NFE2L2, CLINT1, TALDO1, VDAC1, DCTN4, SRP54, H1-0, CSNK1A1, NOAZFP, BCAP31, PRDX1, FBXO30, NAA50, WARS1, PLAA, SPATS2, SDE2, CCT6A, BCL2L13, PAFAH1B2, NUP43, MSN, TOMM34, ZPR1, NUP153, DDX21, SLC7A5, HBS1L, RAB21, EIF5, PRPF40A, TXNRD1, GBE1, ERP44, GLA, DYNC1LI1, SSR1, WDR43, XPOT, ARPC2, ARCN1, RABEP1, CMPK1, ACTR3, PRKAR1A, SDCBP, MTIF2, CCT7, DNAJC10, REPS1, GNAI3, SLC3A2, H2AC6, HOXB6, UBQLN1, FXR1, UBE2K, PREPL, BPNT2, PPM1B, SNW1, AHCYL1, PSMD12, GALNT1, ESF1, TFRC, GTF2E2, MGST1, SCFD1, PHAX, BAG2, NOL10, TM9SF2, PGD, ZRANB2, CLIP1, SRPRB, CDC123, TMED10, PTDSS1, NUFIP2, GSR, CMAS, RAB14, PITPNB, MTDH, AVEN, M6PR, TSR1, NCKAP1, PPP2CB, RPS6KB1, RPAP3, SUZ12, FTH1, STRN3, RPL22L1, RANBP9, GPHRA, ANXA7, BRAP, GFPT1, PELO, SQSTM1, ADI1, RAB18, TARS1, SLC6A15, CBR1, CTNNBL1, PRDX6, HOXB9, PAPOLA, SLC1A5, NARS1, ATP11B, TMEM33, ATXN10, SKIC2, ASF1A, H1-10, UCK2, UTP15, FAF2, HSPA9, ASNS, CCDC47, RARS1, PSME1, ALDH2, NT5C, EIF2S2, WDR26, FUBP3, VIM, FNDC3A, BAG3, RAB10, SMG8, AHSA1, ITCH, HTATIP2, FXR2, CARS1, GNPDA1, DENR, HSPA13, DCPH1, EIF3D, SSB, SEC23B, MTPN, MORF4L1, DNTTIP2, MOV10, CLCC1, PGP, IDH3A, ANXA5, CLIC4, FERMT2, ACBD3, TMOD3, CDC20, HMOX1, PPP2CA, NSUN2, PEA15, PRKCI, KIF5B, CORO1C, RRAGD, SPCS2, ABCD3, RRAS2, AFG3L2, METAP2, GCLC, CUL1, RAB1A, VDAC2
Column: tx2c00131_si_003.xlsx-Fig_5A_data-high_confidence_from_Ibrahim_S_table_5_NRF2
Caption: tx2c00131_si_003.xlsx

Genes (154): CIART, ADGRE2, TMEM145, SCNN1G, RIMKLA, NDRG1, EDN2, SMAD9, MAB21L3, VTCN1, LY6D, PDZD7, TRIM29, PGM1, C1orf116, SLC2A3, NPC1L1, C2orf72, PFKFB3, ANKZF1, POFUT4, IL17C, SH3GL3, PADI1, SLC6A19, TH, PPARGC1B, QSOX1, CSF1R, KRT15, ISM1, HDAC9, NIM1K, FBN3, AMPD3, HOXA4, MXI1, C11orf96, BNIP3L, SERPINA12, CCN5, BOC, DPP4, EGLN3, FBN2, FGD5, SPNS2, SPRY1, OVOL2, LPIN3, COL17A1, CARNS1, GPR155, HILPDA, VANGL2, ARLN, HEY1, P4HA1, ISM2, EBF2, DDIT4, EFNA3, NYAP1, SLC28A1, NKX3-1, PRELID2, SLC2A12, ZNF395, MYO7A, PRKAA2, THEMIS2, PCP4L1, SEMA5B, HK2, PDK1, AKR1B10, IL1RN, PCP2, PPFIA4, TMEM156, PRKCG, KDM3A, DPYSL4, DAPK2, FAM162A, TFR2, SFXN3, DPYSL3, COL13A1, SPRY4, RASD2, TMEM45A, PAG1, NOD2, PPP1R3E, SLC45A1, TNNI2, ALOXE3, CCNG2, SERPINA9, LRP4, ADCY5, CALHM6, AXL, ENO2, HOXA13, ERO1A, HLA-B, BHLHE40, CCL28, CYP1A1, BNIP3, SH2D4B, ALDOC, SCNN1B, ARK2C, KCTD11, PTPRN, SLC35F3, FUT3, PSMB9, LRP1, CYP1B1, TCAF2, PFKFB4, ACAP1, RNF122, UCN, RRAGD, DOK3, ANGPTL4, BTN3A1, AK4, UPK1A, ABCA4, RNASE4, LOX, SPATA12, CHAC2, RORC, JPH2, WSB1, CFAP251, PPP1R3G, P4HA2, TMEM74B, SLC2A14, RORA, STYK1, EFEMP2, ERRFI1, FOS, ANG, PADI2
Column: tx2c00131_si_003.xlsx-Fig_5A_data-HIF1a_Chan_2x_up_and_down_reg
Caption: tx2c00131_si_003.xlsx

Paper: PMC9580020 (part 2 of 2)
